Paper: PMC7156843
Gene lists read by software from the paper's tables and supplementary files (Rummagene). Names were converted to human gene symbols, whatever the organism studied; row order is not kept.

Column: CAS-111-1084-s001.docx-0-Markers
Caption: the derivation cohort (n = 168) or the validation cohort (n = 112) (Figure **S1**)  Click here for additional data file
Genes (11): CD8A, CD14, B3GAT1, CD4, FOXP3, CEACAM8, CD274, CD27, ITGAE, CXCR5, CD68
